Paper: PMC3523887
Gene lists read by software from the paper's tables and supplementary files (Rummagene). Names were converted to human gene symbols, whatever the organism studied; row order is not kept.

Column: v1.xml-Table_1-Affected_gene
Genes (15): APC, CBL, MLH1, TET2, MPL, FLT3, RUNX1, EZH2, PTCH1, MAP2, WT1, MSH2, CEBPA, NF1, TNFAIP3
